Paper: PMC8814626
Gene lists read by software from the paper's tables and supplementary files (Rummagene). Names were converted to human gene symbols, whatever the organism studied; row order is not kept.

Column: fmolb-08-793493.nxml--mRNA
Caption: Based on the filtering criteria (Padj value < 0.05 and |log**2**)  Top10 (up- and down-regulated) of differentially expressed mRNAs in bladder cancer and adjacent tissuesUp regulationUGT1A10EN1SULT1E1AC137834.1LHX5NXPH1RPS10-NUDT3PCDH20AC013470.2SCELDown regulationSCN11AC2orf40CDH19ATP1A2VITRBP4PCSK2XPNPEP2LRRC3BSCARA5
Genes (18): XPNPEP2, RPS10-NUDT3, PCSK2, SULT1E1, LHX5, NXPH1, SCARA5, UGT1A10, SCN11A, LRRC3B, VIT, EN1, SCEL, ECRG4, RBP4, ATP1A2, CDH19, PCDH20
